Gene lists read by software from the paper's tables and supplementary files (Rummagene). Names were converted to human gene symbols, whatever the organism studied; row order is not kept.

Genes (10): BMP2, MAPK8, PDPK1, MAOB, THRB, CA2, AKR1C2, AR, TGFBR1, MAPK1
Column: pharmaceuticals-15-00642.nxml--Target_Name
Caption: of a molecule. The ten top-ranked potential targets found by PharmMapper are shown in **Table 5**  Potential protein targets for bornyl acetate and farnesene were identified by PharmMapperBMP2AKR1C2LCE1NR3C4PDPK1JNK1CA2PPIase ATGFBR1PgRp38αSerum albuminMAO-BCaspase-7ERK2Steryl-sulfataseNR1A2Pim-1Apo A-II

Paper: PMC9143003
